Paper: PMC9453434
Source: Rummagene, which extracts columns of genes from supplementary tables. Genes are given as human symbols even where the study used another organism, and not in the table's order.

Column: fcac216_supplementary_data.docx-1-Gene
Caption: diagram illustrating the pipeline of data collection, classification and inspection is provided in the **Supplementary Fig. 1**  Click here for additional data file
Genes (10): APOE, BIN1, CD33, CELF1, CLU, FERMT2, MAPT, MEF2C, SORL1, TREM2
